Paper: PMC5693886
Gene lists read by software from the paper's tables and supplementary files (Rummagene). Names were converted to human gene symbols, whatever the organism studied; row order is not kept.

Column: Table_1.docx-0-Marker
Caption: protocol (Invitrogen). Samples were surfaced stained with a panel of fluorescently labeled antibodies (Table **S1**)  List of antibodies used for flow cytometry  Click here for additional data file
Genes (7): CD14, CD28, CD4, CXCR3, CXCR5, FAS, ICOS
